Gene lists read by software from the paper's tables and supplementary files (Rummagene). Names were converted to human gene symbols, whatever the organism studied; row order is not kept.

Genes (6): DIO3 DIO2 UBA7 MAB21L3 CENPX ACKR2
Column: main.nxml--Patient
Caption: in patient D9, a 3 bp AGC insertion was identified at the junction fragments (**Table 3**)  Array CGH-Detected Microdeletions in 16q24D1D2D3D4D5D6D7D8D9D10

Paper: PMC2694971
